Paper: PMC11822433
Gene lists read by software from the paper's tables and supplementary files (Rummagene). Names were converted to human gene symbols, whatever the organism studied; row order is not kept.

Column: jitc-13-2-s001.pdf-0-Unnamed_0
Genes (6): CEBPG, DDX5, NAT10, HLTF, GAPDH, HMGB1
